Paper: PMC9224519
Source: Rummagene, which extracts columns of genes from supplementary tables. Genes are given as human symbols even where the study used another organism, and not in the table's order.

Column: ijms-23-06687.nxml--Symbol
Caption: **Table 2**  Description and function of interested genescGAS-STING pathwaycGASSTINGTBK1IRF3NFkB2IFN-aCANCER-RELATEDABCC1ALK1BRCA1CDKN1A/P21CYP51ADHRS2/HEP27EGFRERBB2ERCC1APOPTOSISBAXCASP3CASP9HPRT1HMBS
Genes (13): ABCC1, BAX, BRCA1, CASP3, CASP9, EGFR, ERBB2, ERCC1, HMBS, HPRT1, IRF3, STING1, TBK1
